Paper: PMC9701726
Source: Rummagene, which extracts columns of genes from supplementary tables. Genes are given as human symbols even where the study used another organism, and not in the table's order.

Column: fvets-09-1049087.nxml--Unnamed_0
Caption: The chemical composition of the pFFs and the reference barley are shown in **Table 2**  Chemical composition of the different pasta former food and whole barley seeds (% DM) (n = 4)DMCPNDFADFADLStarchNSCEEAsh
Genes (5): CP DCDC2 DMPK NRG1 SGCA
